Paper: PMC11101681 (part 11 of 25)
Source: Rummagene, which extracts columns of genes from supplementary tables. Genes are given as human symbols even where the study used another organism, and not in the table's order.

Column: mmc7.xlsx-PROSTAR_POLE3_HU_filter_Log2FC-Protein_Name
Genes (1901): GLO1 MSH3 REV3L UBA6 VAMP7 RPA1 HADHB PPM1A NBN BBX ZYX SACK1H RPS17 NDUFA13 IARS2 APOO WDR3 RPS3A RPLP0 CYC1 TUBG1 CUL1 RACK1 ELP3 IPO8 PFKM INTS1 IPO7 KNOP1 SEC24B KYAT3 SDHA MCM2 U2AF2 PDLIM1 CHLSN NUP98 SF3A1 CNOT1 MDC1 GSR LSM14B PSME3 BRD4 UTP25 CLINT1 PGD EEF1A1 AKR1A1 LRRC59 EPRS1 NUP107 NMT1 SF3B2 C2CD2L AFG2A UBTF PRPSAP2 WDHD1 SNAP47 GOLT1B HERC1 RAC1 SERPINA3 AKAP11 ARPC2 CSNK1E ANO5 ERI1 HDAC2 ZNF536 RAB10 ALDH1A2 KPNB1 CYFIP2 DOLPP1 DPY19L1 PRDX2 UTP15 PGM3 ZNF318 LTA4H XPO5 MACROH2A2 JUP PCCA FAM3C ATAD5 EIF2B1 DSP MARCHF5 GYS1 AHCTF1 PDLIM3 CYCS RPL30 NOL9 STRN4 TMX1 TRMT1 TP53BP1 SYAP1 DIS3 SERPINH1 MACROD1 RBBP4 GNA11 KNL1 SMAP1 ZNF598 IRS4 EIF5A MTAP CUL4B CIAPIN1 BTF3 SLX4 CLN6 SMC3 GPATCH4 HCFC1 NUB1 YWHAE ATP1B3 DPYSL5 GLUD1 UBE3C AIMP2 MRPS9 RPL28 DYNC1LI1 SPCS2 STEEP1 LDHB CFAP20 KDM1A MYBL2 TUFM FRG1 MDH2 RUVBL2 LDHA MYCBP2 ME2 NNT GNL1 LCMT2 TPT1 RPS5 SLC16A1 PDAP1 DDX5 VDAC3 GCFC2 USP47 BYSL TBC1D5 PHF2 GNAS SEC63 KDSR NAT10 GATAD2B SORD NEK9 SUMO1 GSPT1 TEX10 HADH ARFGAP3 YARS2 PRMT7 TMOD3 CCAR1 CDR2 AHNAK ADH5 PTCD3 PSMC5 MRPS2 WDR70 DVL1 LRRC40 ETF1 RAB8A LETM1 SNAP29 ADISSP MGST3 CMBL NOC3L RELA MRPL19 GDI2 PLCG1 MAT2A RRM1 STIP1 RAB5A JADE3 CANX SRP68 SARS2 VAPA PIAS2 TM9SF3 USP39 SF3A3 NUP133 IK TP53RK RRP1B AGPS ADCY10 TYMS PSMB1 KMT2A MLEC DDX17 ALDOA RPL34 DLD FDPS CMAS PLOD1 DIMT1 SCO2 ATRX IKBIP WDR62 PSMD8 RPL18A CEP192 BTF3L4 ACTR1A PDIA4 XPO1 SUPT5H ABCF1 UTP18 EFTUD2 TBC1D15 TOMM22 SAP30BP FAU CRTAP DAP3 MAPKAPK2 MRPS27 HARS1 CBLL1 MAP2K1 EEF1A2 PYGL PSMA4 BCR EDF1 SART1 SNX27 HSPA9 ARFGAP2 PSPC1 PTRH2 DDX54 SCYL2 PA2G4 CHID1 DDX21 CAPZA2 MSN EXOSC3 SAFB2 SMC4 BACH2 GSTO1 FASTKD2 CCNT1 TOP2B ALDH18A1 GTF2I TWF1 PTPA FKBP5 HNRNPUL1 SMG9 CDCA2 VARS1 DCP1A PDCD4 CAPN1 PSMC2 RAB3GAP1 LIMA1 LAMP1 CSK EMG1 FBLL1 MRPS30 RAPH1 FKBP8 CDV3 IPO9 FABP5 AAAS DHX38 FARSB CNOT12 PYGB PRAF2 COPA PRIM1 STRN IBTK NIFK HNRNPL PRKAA1 HNRNPH1 LIN54 AKAP12 PDXDC1 GAPVD1 WDR75 IMMT EBP EPB41L2 POLA1 RPS19 XRN1 TOMM34 MAP2K3 ATXN10 PAK1IP1 HNRNPU ARHGDIA EIF3H ZNF512B NUCLEOLIN FNDC3A LRCH2 NDUFS7 ZC3H4 DHX9 EP400 SEC24C EXOSC9 GK YTHDF1 YWHAZ ANKLE2 NAP1L4 RPL7L1 LSM14A RPL9 HLA-A ASPH CDK5 NCOR1 EIF2S3 ECPAS CKAP4 S100A9 CLIC1 PRC1 LIG3 G3BP1 GSK3B UBA2 TFIP11 NASP RPAP3 TES NELFB GTPBP4 PARP1 CPSF1 LYAR TRAPPC3 FSCN1 NOL10 VPS51 PSMD3 ATXN2L RMP64 FKBP4 PPP1CB MTMR12 RABL6 CEP350 CTTN AP2S1 FMR1 UTP14A EIF3A TXNL1 PINX1 TBC1D10B EXOC2 EIF4G1 ATP5PB ESYT2 CHD1L DNM2 SNRPB MT-CO2 GNAI3 SLC25A1 FOXO3 ESS2 PKM HELLS CCDC22 GFPT1 GTF3C4 RPL35 MTCH2 ZNF469 PHIP SYNGAP1 EMC7 PC SRRM2 RPS3 ASCC3 MCU PPP1CA RPS13 NANP PRPF8 TECR PSMB2 FDFT1 GPN1 GHITM RRBP1 WDR44 CSTF2T NDUFA6 CHAMP1 ATP2B1 ATAD1 ARFIP1 AP3D1 LRIF1 SSR1 NPEPPS UBR4 PPP2R5C DCXR FXR2 TUBGCP3 CAB39 GTPBP1 HLCS CISD1 EEF1E1 CTPS1 TAMM41 WDR33 RHEB PPP4R3A NOC2L ZNF384 ACOT9 OBI1 FIP1L1 TMEM33 MAGT1 BCAP31 DVL3 ITPR3 RAB2A TOMM40 STUB1 TLN1 NIP7 BICD2 IST1 POLR3C CNOT11 MIF ALDH7A1 NAA15 RTN4 HSP90AB1 ATP5PO CSNK2A2 UGDH SCAMP3 U2SURP S100A8 RPL31 SDHB SAR1A PARN DDX51 CISD2 PFKP CYRIB H4C1 CEP97 ARPC1B HADHA BZW1 DDX3X CRNKL1 YKT6 TIPRL TTK ALG10 LCP1 ADAR EIF3G TMEM97 POLR2B ISOC1 HUWE1 ARFIP2 GNL2 BRCA2 PDXK ARL6IP5 TARS1 SSB CCT8 PSMG1 ATAD3B SMCHD1 CROCC EZR PTPN23 MTOR CCT2 PEX19 CAP1 ZGRF1 RBBP6 RPS26 SUPV3L1 SLC12A2 CPSF7 CHD2 AGPAT1 CLPP SMC1A EML4 AGAP3 STRBP FLNB SEC22B AMPD2 POLA2 NOP58 NSD3 PCMT1 GPATCH1 NSUN2 KIF13B CUL2 CHD8 PEX5 CNOT9 ITGB1 LCLAT1 TAF9 RECQL ZNF185 SLC25A6 TIMMDC1 GTF2A1 NUP205 RANGAP1 NAP1L1 DDX20 ARGLU1 CBX1 PEBP1 DAD1 SF3B3 HIGD1A PSMD12 GRHPR CENPV PPIA PCBP1 PRMT3 VCPIP1 PNO1 SRPRA THAP4 RAN ARFGAP1 PTDSS1 NME1-NME2 MYH9 STRN3 ILF3 RTN3 CHMP5 TMEM165 GSTK1 XPOT PRXL2A SEC11A NSF LUC7L DERA NPM1 YEATS2 MSH6 EIF2S2 NONO SPCS3 HACD3 UTP20 VPS25 CD2BP2 CAND1 VTA1 RBBP7 SRP72 UTP3 HEATR1 DDX42 ADPGK FAM162A URB1 NUP210 PPP2R2A GEMIN5 HDAC1 LRRC47 RAD18 SF1 WDCP POLE PGAM1 NCAPD2 SRSF11 GPI TRMT10C CAMSAP1 ZNF106 CRKL BIRC6 RCC2 TRIP13 PPP6R3 KRR1 UQCRC2 USP16 IRAK1 ATP5MJ SLC1A5 DARS1 NAA25 EIF3D PPP1CC TTF2 PRPF38B NRDC CUL3 UFL1 HSPA8 HNRNPA1 TWNK RPN2 MCM5 GTF3C5 PARD3 AIFM1 TXNRD1 RANBP1 MYBBP1A CTNNBL1 DCP1B ABCB10 DDX55 SFXN4 CTNND1 USP7 NUDT5 RBM27 TRIM33 ARF3 CHD4 CBX5 RPL14 GFM1 KIF11 PCNP DNAJA3 MYH7B BSG KHDRBS1 UBP1 SNRPD2 SUPT16H RPL36 ARF5 CTNNA1 KATNAL2 KRI1 PPP2R5E PSMD1 CORO1C ZC3H18 CCT6A CFAP91 MTR TXLNG FUS VIM DDX18 EIF3C PAXBP1 CHAF1B FLII PFKL DHX15 ANXA5 IGF2BP2 ABCD3 AGTPBP1 SNRNP200 FASTKD4 SEPTIN7 ABCF2 NEK3 FEN1 MAP1S AFG3L2 MGST1 LMAN2 ERGIC1 RRM2 DDX10 EIF2S1 CSTF3 RPL32 EMC3 ZFYVE16 MECP2 PRMT5 STIM1 MYO6 CYB5R3 RB1 TCERG1 DDX52 UBFD1 KPNA2 CHTOP PSIP1 NCBP1 PFAS BRIX1 FASN RPL13 ANXA2 RPL3 ERCC5 PPP2CA KIFBP ATP1A1 TST SQSTM1 RNF10 MATR3 TRAP1 RO60 RPL23 DIAPH1 PI4KA COASY ACOT7 PAK2 SLC25A5 IFIT5 SND1 EPHX1 RFC2 ESYT1 NOP14 PSMD4 BOD1L1 SRCAP IFT27 BCCIP TMPO NELFA RPS4X PALLD CNN3 PLEC AP3S1 ADSS2 KIF1A UBE2M DNAJC7 DSG2 MRPL16 NUP58 PRRC2A SEC24A MCCC1 TK1 PSAP NOL11 EBNA1BP2 SPTAN1 MAPRE2 RPL15 DBNL YWHAB RPF2 KIF23 RPL18 STAT1 USP14 MAPK3 CCT7 AAK1 FANCI MTA1 LPCAT3 EIF3L YME1L1 STRAP DHX36 NGDN EMC1 CCT4 TMEM43 CBS PRDX1 SLK RAB21 MOGS L3MBTL3 RRP12 AFDN BCAS3 RIC8A TAB2 WDR43 EMD COG2 TKT RPS11 MCM3 CHAF1A CD2AP SLTM EEF1B2 SEH1L SALL2 SEC31A AAR2 SNRPE AP1M1 ECD XPO7 DNAJA1 DDX6 ACTR2 RPL5 QSER1 GTF2F1 RAB5C CEBPZ GIT1 MYLK FAM120A HBS1L FAM91A1 GART YTHDF3 CLTC TAGLN2 RAB6A HNRNPR MAVS EIF5B HNRNPD GTF3C1 HNRNPA3 ACLY OSGEP POLD1 RPL17 CCT5 EEF1D DDX50 NOC4L SULT1A2 PUS1 ILF2 LENG8 RANBP2 CCDC43 TP53BP2 PDIA6 RPL38 SKA3 RUFY4 TFRC TTN NDUFS2 SPTBN5 MRTO4 CFDP1 SRSF6 CHORDC1 WDR36 MRTFB DR1 NEDD1 ZBTB21 MAP7D3 SERPINA6 RPS2 CRYBG3 TPD52L2 MCM4 CMSS1 CNOT10 SNW1 FBL XPNPEP1 RPS18 CGN PHAX IPO5 COX6C SUGP2 PABPC1 PAFAH1B1 SFPQ SIGLEC5 PDS5B VCP CSE1L BACH1 COPS7A SPTBN2 COPG2 TNRC6A PRPSAP1 EEF2 EIF3F PRRC2B CHCHD2 ADNP PLS3 DHCR7 DICER1 RUFY3 TRIM25 THEM6 SETX ZFHX4 SPTLC1 RPL7 HSPBP1 DYNLL1 COIL RIF1 NSUN4 SFXN1 XRN2 VAPB LARS1 NCOR2 YARS1 XRCC6 CDK5RAP2 MACF1 CHERP SLC25A11 NIPSNAP1 PRPF38A CCT3 SET RFC1 CCDC124 CAMSAP3 UBR5 ELAC2 UBAP2 USP10 CCAR2 SART3 SEC61B ZW10 TMX2 RPL21 RBM25 SNF8 GBF1 PPAT DHX30 RFC4 NLE1 TIMM23 TFCP2 MCM7 SRRM1 UBE2O PLK1 NBAS ORC2 PAICS UNC45A PITPNB DKC1 TMTC3 RHOA ASS1 PPP2R1A DHX29 HP1BP3 RSBN1 EXOSC7 CKAP5 PREX1 METTL1 RCC1 PNP CCDC88A SLC2A1 API5 SMAD2 POLDIP3 MOB1B PSMC1 SRPRB GUF1 C1orf198 ARHGEF2 TOP2A PRMT1 RBM10 DDX27 WAPL NFRKB EIF4G2 SEC23B TOR1AIP1 SRP14 CPNE3 PIN4 YTHDC2 SRSF3 RBM4 LEMD3 ADK RAB11FIP1 ENO1 CUL4A ARCN1 RBM42 UPF2 GMDS RANBP9 DPYSL3 EVPL NME3 DCUN1D5 PFN1 PARVA ATIC DNM1L UTRN NKRF MGA ZNF711 EMSY PPIB RPL36A XAB2 SRPK1 ATP6V0A1 PRDX3 MACROH2A1 STT3A SLC3A2 MTMR6 AP2A2 HDGFL2 G6PD WIPI2 CLASP2 CAPRIN1 CDIPT RPS16 SEC23IP VAT1 PABPC4 ATP2A2 OLA1 TBC1D4 LRPPRC ZSWIM8 COPZ1 SUB1 WARS1 APMAP BAZ1A SKIC3 EMC4 DDX31 RFX5 CALM2 TWF2 ZNF207 MAP4 ARPC3 PMPCA EPS15 CDC37 CARM1 WRNIP1 CHRAC1 CDK1 TNXB SYNRG RARS1 MDN1 PCNX2 EXOSC10 ATP5MF-PTCD1 STK26 ORC3 RBM17 ALMS1 TIMM44 H1-4 DOCK7 DNAJB11 NOP56 TNRC6B PGK1 HMGN2 TARDBP ATP2B4 WIZ ABI1 TCP1 EIF2A THRAP3 JPT1 DPH1 RPL35A LUC7L3 USP9X PRKAR2A PAK4 SERPINA1 IWS1 STX7 MTCH1 UBN2 SNRPA LTV1 SRP54 GMPS ATP13A1 PAIP1 RPS14 NUP153 GLS GOT1 NUFIP2 FAM114A2 CMYA5 RPL11 TOP1 RPS15A BROX GLA BLTP3A CDC42BPA GAPDH TBL3 ZFP1 ACIN1 HSPD1 H1-2 PLAA NDUFS3 RNASEH2B HNRNPF FANCD2 POGZ ZNF638 SPAG5 AKT2 FKBP11 TBCB LSM4 RDX ALDH3A2 PUM3 UTP4 PITPNA PDCL3 OCIAD1 SLC25A13 VCL BAZ2A FXR1 ZNF451 PSMA1 HMGB3 NT5DC1 MYO1B ACSL3 SF3B6 REPS1 PRRC2C ZMYM4 RPS23 MTA2 TUBB PHRF1 ARL8A TMEM109 PYM1 FAF1 PGM1 UIMC1 CACYBP COPG1 VEZT DHX16 DDX39B MAD2L1 PKN2 DDRGK1 MYH11 TBCE CKMT1A NUP88 RALY TPX2 ST13 MRE11 PPP2R5D CCP110 ABI2 AP3M1 ASNS LRWD1 PTPMT1 PATL1 CAD RAB1A TNPO1 RPL29 LPCAT1 NDUFA9 YBX1 ATR MAP3K7 RFC3 RPS25 CDC42 BUB1B WARS2 OSBPL8 STAU2 ARL1 HSP90B1 OSBPL9 SPTBN1 TTC1 WASHC2C BCLAF1 MCM6 GTSE1 HDHD5 SENP3 TALDO1 PSME3IP1 KIAA1671 MORC2 COPB2 ARHGEF1 PRP4K NR3C1 PML CKAP2 AP2M1 RPS29 H1-10 ERLIN2 SDE2 PGM2 HNRNPC PSMB3 CHMP4B MAZ STXBP1 HPRT1 AP1B1 EHBP1 STAT3 TMF1 PDCD11 ZDBF2 SLC38A2 GSK3A PSME2 ZNF596 WASHC5 DDX56 R3HCC1L NCLN ACTN4 STAU1 TBL2 JAGN1 NSDHL ALG6 SGPL1 HNRNPM DYNC1H1 GPD2 NELFE NARS1 PSMB5 FTSJ3 RAB18 MASTL RAPGEF6 CHMP7 GRAMD1A ARNT SPAG9 ECH1 RPL27A DDX47 NDC1 MARK2 PTPN1 CCNK ADSL ATP5MF PRPF19 SMN1 NDUFA10 LARS2 SHMT2 THUMPD1 DNAJC2 SURF4 HACL2 CEP170 AP1G1 CLUH EIF3J ANP32B SCRIB NDUFB4 GANAB SEC23A RPL10A RPL6 XRCC5 BRI3BP HMGB2 PGRMC2 ADD3 SNRPB2 RBM34 SSR4 EIF2AK2 SMARCAD1 UQCC1 EIF3B RPL23A IGF2BP1 EPS15L1 TSN COG7 FARSA APBB1 ZMPSTE24 LANCL1 KNDC1 DRG1 DSG1 LRBA ISYNA1 MCTS1 TARS2 PSMA7 POLR3A PTPN13 INTS12 NHLRC2 VDAC1 HNRNPAB ZZEF1 PDCD10 COLGALT1 CNOT3 KDM3B UBE2N SERBP1 KIAA0319L TRIM28 DHX40 RAB13 SPDL1 RSL1D1 SCFD1 PPAN SAFB CDC73 SETD2 RPSA HSD17B12 MTHFD1L ZFR DNAJC11 RPL26 HMGA1 ARF6 ATP1B1 PDCD5 RAD50 NUDT21 DENND4A MOV10 TTLL12 RRP1 EEF1G ICE1 CNP SCO1 EIF3E KPNA3 AAGAB BMS1 ELMOD2 RBM39 DHX8 BRCA1 GOT2 AARS2 EIF4B PSAT1 TIMM50 TMEM214 RBM14 IGF2BP3 SEPTIN9 EPHA2 MRPL48 SMARCA4 HSD17B4 IQGAP1 HSP90AA1 DDOST SEC61A1 SMU1 YWHAQ DNTTIP2 EDC4 DERL1 HSPA1A SCIN BLMH NUP50 MPDU1 MRPS35 LTN1 MPC2 MCMBP DNAJB1 RUVBL1 KPNA6 MTHFD1 HMGB1 CTNNA2 ZC3HAV1 RICTOR CELF2 NUDC DCDC1 EIF5 PSMD7 PSMD6 RAB3GAP2 CYB5B TPI1 COQ8A HAUS6 ESF1 ADD1 SCAF11 DPYSL2 UPF1 CAST ACAD9 SNAP23 CLMN MTX1 PRPF4 ABR ARF4 KPNA1 DNMT1 ANKFY1 IPO4 UBA1 PHGDH TCOF1 WNK1 NUP214 SCML1 GIGYF2 SMC2 ALDH5A1 COXFA4 VPS16 GNPDA1 SF3B1 PSMC3 NCAPG GPKOW PSMD13 JUN KIF5B ANKS1A ACADM THOC2 LIMD1 DDHD1 SYNCRIP BAZ1B EFHD2 SLU7 COPS5 ATP6V1A KPRP PRKACA PPP1R12A DPP3 PTPN11 APEX1 RPS6 GCLM AARS1 PHF3 MSH2 ELP6 COX15 KHSRP SERPINF2 PALD1 KLC1 HNRNPA2B1 MTDH ZZZ3 CCZ1 SUGP1 SDAD1 RDH11 FAF2 PTPN9 CBR1 AHCYL1 CNDP2 ELOB PGAM5 RPS7 CCDC134 HSPH1 TMEM205 PICALM NCAPG2 NAV1 ALDH2 RAB14 AKAP1 N4BP2 SNRPD1 OSBPL11 TMED9 RAB1B LRRIQ1 BLTP3B GET4 PAPOLA QTRT2 PFKFB2 CHMP2B CLIC4 RPN1 ECI1 PSMD2 CBX3 SNRPD3 RNPS1 NCAPH NIPSNAP2 MYO5C YBX3 PUS7 TMED10 BPTF ATP5F1A WDR18 CZIB PLD3 ERCC6L NOL6 GOSR1 KDELR2 RPL19 NSFL1C CCDC144A ABCE1 PTPN12 KARS1 SNX9 SAAL1 ARFGEF2 ANKRD17 CA2 TRAPPC5 ZNF605 LARP1 LYZ LAS1L TUBGCP2 HM13 RPL24 LBR YTHDF2 AQR ANXA7 OCRL PRPS1 CYFIP1 CCDC47 NDUFAF4 PRIM2 VRK1 MBD3 PCYOX1 ATP5F1C PRPF3 UROD MAPRE1 ITIH6 PRKDC NUDT19 MKI67 FHOD1 TP53 HK1 STAG2 EIF4H ORC4 HNRNPK RPS9 DDX39A ELAVL1 NCKAP1 CSNK1A1 ACO2 RER1 PPP6R1 POLR3D RPL7A POLE3 ARAF BZW2 SH3GL1 VPS45 OXSR1 RPL27 AURKB ATP5F1B DIDO1 SSRP1 PPIP5K2 MAP1B SNX1 RPS8 SPART TANC1 VPS35 VPS26A TSR1 DIP2B COPS3 RPS27 POLD3 ERC1 SMARCA5 SEC16A AGK CDC23 NUP93 NXF1 HAT1 ME1 AHCY CSDE1 CDC5L FLNA EIF4A3 DDB1 SACM1L MBOAT7 RESF1 DPM1 RPS20 RTCB DARS2 GCN1 PPP1R10 RPL37A RPRD2 SNX5 PITRM1 CPNE1 MORC3 ZNF687 PDCD6 RBSN MDH1 HDLBP NOMO2 CARS2 RBMX ACOT1 AHSA1 ZC3H15 NAMPT BRIP1 CDK5RAP1 PRPS2 CCNB1 TMCO1 EPPK1 CUL5 GNA13 BRD2 RBM28 NAE1 PIH1D1 ATG2B ACADVL DRG2 NUP188 TRIP12 BLM OSBP AP3B1 IARS1 REEP5 HNRNPA0 CNOT2 ARID4A MYH14 RELCH EXOC4 AGFG1 H2AZ2 NACA SPEN RNPEP IFT46 SFXN3 SCAF4 PRCC ANKHD1 TMT1A TEX2 SLFN11 DCAKD BLVRA LUZP1 MYH10 OGA TOX4 ILKAP IFT74 OAT YES1 CPSF3 ING3 UBAP2L NUP155 ATAD3A ACACA TASOR STX12 PPIL1 SON COA3 CDK2 ATP5MG EMC2 ERO1A CENPI DCPH1 LMAN1 PIK3C3 SF3A2 PSME1 XIRP2 RPL13A RPL12 EIF3K PRDX6 PTBP1 RTRAF NSMCE1 HSPA4 RAB7A ITPRID2 NUP85 SLC25A3 PWP2 TRIR NLRX1 NOP2 PPFIA2 DVL2 SIN3A RPL4 VDAC2 CKB KNTC1 CTBP2 SAMM50 TFAM USP11 CCDC85C MED1 RIOK1 CEP43 TOMM20 STX5 SNRPA1 COX4I1 RALA PHB1 SNU13 MAPK1 ZC3H11A RCL1 PPM1G CC2D1A PHB2 SUGT1 HLTF MTX2 CAMK2D CDK13 PRPF6 PES1 PDLIM5 PPP5C NVL ARHGEF16 PDS5A ERBIN PCID2 KRT18 FAM50A TAF9B UTP6 WDR46 PSMD11 SNX2 EIF4A1 RFC5 BAX MTREX EIF4A2 ATP5MK TSFM PELP1 RPS24 RPL8 RPS6KB1 STMN1 DEK COPB1 EIF4E2 EIF3M SUPT6H FBXL5 NOLC1

Column: mmc7.xlsx-PROSTAR_POLE3_HU_Outlier_list-Protein_Name
Genes (18): AKAP12 TK1 AAK1 UBP1 EPHA2 FOXO3 R3HCC1L ZZZ3 UROD SERPINA6 SPAG5 DCDC1 DENND4A CEP350 ABI2 SNAP47 DNAJB11 WNK1

Column: mmc8.xlsx-SAINT_NT_POLE4_vs_HEK293-Prey; mmc8.xlsx-SAINT_NT_Analysis_POLE4_vs_NLS-Prey; mmc8.xlsx-SAINT_POLE4_NT_Results_interact-Prey
Genes (1194): NOC3L DAD1 AP3S1 BYSL RBSN VCPIP1 RPS29 APMAP CYC1 MSN TCOF1 ISYNA1 HELLS FXR1 SND1 DARS2 RPLP0 ETF1 RPL4 CD2AP SF3B2 RPL6 MTHFD1 CLINT1 GTF2I RAB8A ATIC AP3M1 PRAF2 TMEM97 SULT1A1 ETFB MAP1B TPX2 BICD2 EMC7 SMARCA5 RPL11 GPATCH4 RPL30 OCIAD1 SRSF6 RBM27 EIF2S2 REEP5 HJURP RAB14 NCOA3 EEF1B2 STRBP NOC2L SERPINH1 SPTBN1 WDR18 ADSL ZMYM2 DYNC1H1 CFAP20 SACM1L RPN2 EBNA1BP2 NDUFA6 NUP210 BLMH DNAJC11 MAGED2 MDH1 HNRNPK POLA1 HNRNPUL1 APEX1 NVL AP1G1 PGD GPATCH1 PSME3IP1 ZNF622 VCL STIP1 GEMIN5 EIF4G1 FEN1 KIAA1671 HNRNPA3 RPS3 ARF5 IBTK ZC3HAV1 PC ZNF280C RPL19 SFXN1 SNX27 RPF2 PRKAG1 MAT2A EFTUD2 FAM3C DNTTIP2 GOT2 EIF2S3 MRTO4 KPRP PSMB5 DSC1 TWF1 KRT18 CORO1C ATAD3A DIS3 CKAP2 RPL7A ALDH3A2 LRRC40 PRKAR2A RPL26 FAM162A TWF2 HDAC1 TOMM20 NAMPT RCC2 EEF1A2 HADHA RPS5 POLE CDIPT EEF1E1 SNX2 ACO2 RALY BCR EMSY RPS9 IMMT RPL34 SAFB2 LRRC59 WDR75 PDCD5 ZZZ3 ACTN4 KPNA2 PHB2 H1-4 DPP3 SNW1 HLCS TLN1 PSMD7 RPL14 GTF2F1 RPL28 YEATS2 ATP2A2 PRKCA RCL1 CTTN NOP2 RAB2A SMAP1 CSK RCC1 RPL7 EIF4G3 WARS2 PSMG1 MRE11 RIF1 UTP4 IQGAP1 TMEM43 POLR2B NOP58 S100A9 PSMB2 SNRPB TRIM28 FKBP4 G3BP1 SLC25A3 ZC3H11A TUBB DNM2 SLC25A15 ATAD1 GSTK1 MYH10 GOLPH3 THOC2 UBAP2 HSPG2 INTS12 RRAGA DDHD1 PSMD12 NPEPPS ILF2 TBL2 MCM4 NUP98 XRN2 EMG1 NUFIP2 TSFM COX6C NACA CDC37 XRN1 PRPF40A RAB9A ATG2B STX7 CHORDC1 AGAP3 POLDIP3 ATP5PO UBFD1 XPNPEP1 SNU13 SLC25A13 HAT1 APOO SSB RPL23A RNF168 PSMA1 UBA2 URB2 CUL2 RACK1 NSUN4 PLD3 RPS25 SCAMP1 ST13 WAPL ATP5MK RFC4 OCRL MTREX PTPN11 DDX5 TBCB KYAT3 SLC25A6 THEM6 BCAP31 TXNL1 XPO5 CBR1 RANBP1 HNRNPM GSPT1 SRP68 PCCA PRDX1 HSP90AA1 CAD SERPING1 RPL27 GNL2 TFRC CFDP1 HNRNPL YBX1 HNRNPAB USP11 RARS1 RPL24 CSE1L CKMT1A EIF3L RBM12 RBBP4 PIGR RAN FBLL1 DYNLL1 ATP5F1A SNRPB2 DVL3 PSMA7 PIP HEATR1 RBM17 PUS1 HBB SRSF11 SRPRB SUPV3L1 CBX1 CAPZA2 HNRNPU SNRPD2 RPL15 CRKL ATP5F1C ARPC3 SNRPD3 HNRNPR PSMB3 RPAP3 TJP1 PRDX3 HNRNPA0 SCAMP3 DPM1 ZNF518A VAPB ABCF1 WDR36 PSMD8 PPIL1 SSR4 ECHDC1 PRPF19 PRDX6 PES1 AARS1 KLC2 EIF5B FUBP3 GNAI3 MAP7D3 PLIN3 LAS1L RPS8 COLGALT1 ZNF638 BCAS3 MAD2L1 COG2 BPTF CCT2 NUP214 ATP5PB EXOSC3 CDCA2 TPI1 RRM2 TM9SF3 RPS23 MCM7 CAMSAP1 EIF4G2 B2M PTBP1 RPL5 ZNF536 IPO7 SART1 RDH11 LYZ LMAN2 PA2G4 DDOST AHSA1 EXOSC9 TASOR TIMM44 SLC1A5 GFPT1 DDX21 STAT1 GNAS STK26 YKT6 TALDO1 CGN ILKAP NUP93 MCCC1 AGTPBP1 CPNE3 DCP1A SSRP1 NNT CHD8 PDCD6 SDAD1 COPA ARPC2 RPS26 NDUFA9 PSMA3 PRKAA1 DHX9 WDR43 PGAM5 PDIA4 PFKM NUDC PIAS2 IARS1 PPIB SCAF4 ATP1A1 SMARCA4 RESF1 FKBP3 TTC1 NSUN2 PREB EDC4 ATXN2L ALDH5A1 COPS3 NIPSNAP1 EIF4A2 PFKL RPL36 GTPBP4 PSMD4 UTP18 VARS1 MAP4 RAB3GAP2 PALLD MGA EPS15 SART3 KLC1 PRRC2C PAK1IP1 TNPO3 ATP5MJ PDCD10 ELOB RPS27 LIN54 NOL9 RRP1 RBM4 GNA11 SQSTM1 CDR2 CYFIP1 CUL5 CUL4B TMEM14C GOT1 RECQL DVL2 MYH14 EIF5A ADNP TBL3 RBM10 RPL22 EIF3F ORC3 MYBBP1A NAA15 DDX18 FABP5 NUCLEOLIN RPS13 SRSF3 SLC3A2 HAUS6 IFT46 TIMM23 GPKOW DHX30 RPSA U2AF2 FARSA TSN PFAS STUB1 TIPRL MACROH2A1 PYGL DDX54 RPL27A ISOC1 HPRT1 GCN1 SNRPA1 CNOT1 VRK1 CFAP91 MPDU1 FLNB ESYT1 ZC3H13 RBP4 RPL35 YWHAZ SNRNP200 RUVBL1 HSD17B4 TTF2 CROCC CCDC22 KPNB1 NONO XPO1 GTF2A1 TRMT10C ERMP1 PFKP NCAPH SLTM GLUD1 XIRP2 RPL37A NOL11 DDX51 DDX52 GLO1 ADH5 PITPNB YTHDF3 TOP2B EIF2B1 SEC61A1 ITPR3 KNOP1 ELAVL1 RPL21 NUP153 UQCRC2 PRDX2 DSP PRMT1 RPL10A CTPS1 NMT1 SNRPA RAB7A RPS19 CNDP2 CDK1 CSTF2T HSPA9 UBAP2L PSMD11 EPB41L3 EPRS1 AIFM1 ZNF512 LARS1 EPB41L2 U2SURP CEBPZ ATP2B1 API5 AKR1B1 NOP14 GSR PHB1 HM13 RPL38 YTHDF2 SAMM50 NCBP1 NUP58 SLU7 IFT74 FHL1 SYNCRIP ANP32A TFAM CLUH SERBP1 FBL CCT6A BTF3L4 SF3A3 ACTR1A LDHA ACACA SNRPE TAGLN2 AGPS AAAS TMEM63A LRPPRC SEC11A AHCTF1 RPL9 NDUFS3 PLEKHA6 RAB13 PTPA VPS51 NAT10 YARS2 SLC25A11 RPS3A PRDX4 OSBPL11 SUGP2 SRP54 MAP2K2 PSMC5 BRD8 PDE12 RPS15A SAFB PRKDC CHAMP1 HSPA8 UBA1 CRNKL1 DHX15 HLA-A RAB5A RAB1B XRCC5 PDS5A ATP6V1A RAB18 MT-CO2 HACD3 SIGLEC5 ALDH7A1 ZNF384 SCFD1 WDR3 POLE4 CISD2 GNA13 L3MBTL3 EMC3 RPL13 LIMA1 SPTAN1 KIF23 NAP1L1 TMX1 TOP1 RAF1 EXOSC10 RRP1B TMCO1 ERCC6L SORD SET KARS1 GSK3A KIFBP VDAC2 PRMT7 GNL3 CHD4 PEBP1 SPART RPS14 ME2 RBM39 NUDT21 IK MACROH2A2 HMGB1 ADD3 CSTF3 PTCD3 CDK2 SFXN3 SLC25A24 DDX42 RAC1 NME1-NME2 FANCI NCKAP1 RNASEH2B EIF3K HNRNPH1 MTA1 TMEM33 CACYBP FDPS SRPRA GNPAT DARS1 PSMA4 PKP1 VAT1 RAD50 PSPC1 SCO1 VPS26A EIF3M PRP4K RHEB CYB5B ATP5MG PKM VDAC3 SEC61B ZMPSTE24 RBM6 EIF4A1 RPL7L1 PABPC1 ATP1B3 ERLIN2 PSMD6 MYH9 KATNAL2 OBI1 FLOT2 NELFB PRPSAP2 NIFK RER1 PRPF6 GDI2 GLS PSME3 WDR70 ELP3 OLA1 TARDBP PRPS1 RPS24 ZGRF1 GTF3C1 EBP CTNNA1 SEH1L SLC25A5 CALM2 NR3C1 SMC4 FTSJ3 SFPQ RPS10 PRPF8 H2AZ2 SMCHD1 TRAP1 CLIC1 LDHB ZNF335 AP1M1 AGPAT5 HNRNPC MBOAT7 PPP2R5D PCNA CDK13 ILF3 NAE1 FASN MSH6 ERO1A MCM5 POLE3 RBBP7 RPA1 TBC1D15 SMU1 PFN1 XRCC6 ELP1 ECI1 CCT7 RBM25 NKRF ZFP1 EEF1A1 SDHA CCT4 ARFGAP2 ECPAS NAA40 CISD1 OAT CARM1 EIF3B CKAP4 ARL1 RPS18 ATP5MF PAFAH1B3 TXNRD1 RTN3 JUP PDIA6 ZNF207 CHTOP DDX20 KNL1 SALL2 SCAF1 IGF2BP1 GTF3C5 SYNGAP1 DHX16 SNX9 HDLBP GSTO1 PPP2R1A RAB6A APRT JAGN1 FKBP8 KHDRBS1 KMT2A IRS4 NSF ABCE1 FIGNL1 PUS7 VAMP7 TMED10 EPHX1 RPS11 ATAD3B DCUN1D4 SLC25A4 EML4 NUP155 SLC16A1 MARK2 PGRMC2 PKN3 ATP6V0A1 NKTR SLK PRMT5 RANBP2 PYGB TTLL12 HK1 COPG2 ERH SAR1A TKT ALDH18A1 NUP205 PPP1CA COPS7A TEX10 ZMYM4 GPRIN1 H1-2 ASNS RPL3 COX4I1 TCP1 AP3D1 LBR VPS35 PSAT1 DRG2 MCM2 HSPD1 TNXB SON STAG2 RANGAP1 EIF3D AIMP2 TCERG1 BTF3 CCNT1 ATP1B1 DDX27 BRI3BP DKC1 AHCY NOL6 NOP56 IPO8 TUBGCP3 KRI1 TP53 STMN1 CKAP5 MACF1 NUDT19 DDX56 LETM1 RSL1D1 DDX10 CC2D1A TRIP13 NBN HNRNPA2B1 PPP5C PTPN1 ACSL3 MATR3 NCLN SUB1 SNRPD1 LTA4H CDC27 COXFA4 HNRNPD H1-10 PPP2CA DVL1 EIF3C CYCS MIF SPCS3 NARS1 RPL12 WASHC5 TRIP12 G6PD AGK RPL18A PCF11 MDC1 CDC73 RRP12 RPS20 IPO5 STT3A WDHD1 CNN3 CSDE1 COPB2 SRCAP HARS1 EXOC4 THRAP3 ACLY NPM1 ALDH2 PTBP2 DDX17 RPS17 TOX4 TOP2A GATAD2B DDX39B PCBP1 EZR ARF3 VCP AK2 PLS3 RAB10 GART RB1 SEC24C YWHAE PSMC2 PHGDH GDI1 TECR RTCB RPL35A HSPA4 RALA ZFP82 NASP BSG PSMD2 HUWE1 WARS1 PGK1 HSP90B1 TOMM40 SURF4 FLNA CHAF1A STRN UBTF ZC3H18 ARCN1 RPS4X PPIA SRP14 NUP50 VAPA SUPT16H FARSB SUMO2 CDK4 NSFL1C EEF2 BOD1L1 H4C1 LARP1 FTO SERPINA3 DHCR24 FMR1 PDLIM1 PWP2 KIF11 PSMC1 TAF9B PSMA6 UROD CAMK2D GAPDH AQR ARF4 PCMT1 PPP2R3A PSMD1 PDCD11 RPL18 HNRNPF TIMM50 RPL23 CCT5 DNMT1 UBE2M JUN MAVS VIM FAF2 BCCIP RPL8 PPP1CC AMBP MAPK1 HCFC1 HNRNPA1 TPP2 PPM1G EIF2S1 ZNF24 MLEC DHX29 COPB1 RPL31 NUP107 FLOT1 FUS TMEM205 PRCC CKB RBBP6 ATP5F1B RPS6 EIF3G BZW1 BAZ1A NAXE GNPDA1 ANP32B GAR1 STAU1 NDUFS7 ERCC5 POLD1 PARP1 NCSTN CAP1 RPL17 PHF2 SMC3 EMC1 APBB1 DDX6 COA3 GANAB PSMB1 SUPT5H INTS1 RPS2 ATP6V0D1 MTCH2 DDX24 BCLAF1 CARS2 SF3B1 SF3B3 DDX47 ARHGDIA PREX1 YWHAH TAF9 GET4 PAICS AFDN CCAR2 ESD POLD3 STAU2 AP3B1 CYB5R3 SUMO1 ARL8A ACTR2 RPL13A CCT8 CANX EIF3E CNOT3 RPL29 YWHAQ HTATSF1 USP14 RUVBL2 CSNK2A2 BBX FXR2 DDB1 TMPO DDX39A CAND1 ZFR ATP6V1C1 PAFAH1B1 PSMD3 AKAP1 ANAPC5 CD2BP2 SPCS2 EIF3A ANXA2 CAPN2 NIPSNAP2 KHSRP HDAC2 DCUN1D5 ECH1 LCP1 BLVRA MGST3 LUC7L3 COIL BAZ1B MMS19 SGPL1 SHMT2 LRIF1 RAB5C EMD PGM3 RBMX PCNP EEF1G CHMP4B SDHB LIG3 RPN1 PGAM1 ANXA5 HSP90AB1 ADD1 CLTC RPS16 DEK HSPA1A KIF5B ACTR3 USP39 ADAR VDAC1 EIF4A3 SUGT1 PNP SEC22B YTHDC2 AHNAK HSPH1 UBE2N MAPRE1 PCM1 MCM3 PPFIA1 ENO1 ADSS2 NAA25 SKA3 DNAJB1 DRG1 LMAN1 ACOT7 MDH2 SLC25A1 BRIX1 GPI BMS1 ORC2 MBD1 SEC23A SF3A1 ALDOA DSG1 UTP14A NELFA HSD17B12 SEC63 PGM1 MKI67 TPD52L2 YARS1 TARS1 TUFM

Column: mmc8.xlsx-SAINT_NT_POLE4_vs_HEK293-PreyGene; mmc8.xlsx-SAINT_NT_Analysis_POLE4_vs_NLS-PreyGene; mmc8.xlsx-SAINT_POLE4_NT_Results_interact-PreyGene
Genes (1193): ANXA5 CNN3 BRD8 PSMA1 SDHB ZFP82 FUBP3 USP11 ZMYM2 DIS3 CCT4 PCNA IQGAP1 EEF1G RAB5C EMC7 RAB3GAP2 REEP5 TMCO1 MACROH2A1 KPNA2 ABCE1 GNL2 PABPC1 RBBP6 NACA BTF3L4 DDOST RAB2A PRPF6 PDE12 DPM1 HJURP MAGED2 KARS1 JAGN1 CLINT1 DDX24 NAA25 RBM12 BICD2 MAP7D3 BLVRA VPS26A EIF3D GTPBP4 MAP2K2 MRTO4 TFAM PCNP HSPA4 SERPINA3 ERMP1 CARM1 CKAP5 SPART ARF3 SPCS2 STAU1 MYH10 CKB SRPRB TWF2 SMARCA5 BBX NVL GDI2 ZC3H13 CTTN ACTN4 GDI1 TXNRD1 DDX5 GPI SNRPB2 ZNF638 SQSTM1 BLMH EEF1A1 TP53 XPO1 PHB2 TBCB MDC1 WAPL BZW1 RPS11 DSG1 EIF3M EPB41L2 AMBP CDC73 TECR SALL2 G3BP1 NBN ETF1 DYNLL1 RAN AGPS G6PD RECQL SEC22B TOP2B TEX10 VARS1 MSN SAMM50 ATP2A2 KIF11 RALA XRN2 PAK1IP1 DDHD1 RESF1 SRCAP CNDP2 BRIX1 LARS1 UBFD1 IFT46 PDS5A ZNF512 PRPSAP2 DDX20 RAB7A PIP FXR2 POLE4 MT-CO2 SLK SEC24C SNRNP200 XRN1 RPL19 SEC61A1 DSP MDH1 PCBP1 HSD17B4 EIF5B LIMA1 NUP155 GNL3 ACOT7 PSMD12 SSR4 UBAP2L NOL11 SNX2 PAFAH1B1 SPCS3 NOP56 NAA40 NUFIP2 PPIA VIM HNRNPM APEX1 ACSL3 FEN1 DCUN1D4 XRCC5 ATP5PB KLC2 TBL2 RPL11 RANBP1 OSBPL11 KMT2A SRP14 SNRPE VAPA FKBP3 GTF3C5 GSPT1 H4C1 NOL6 MBD1 PTBP2 CCT2 SCAMP3 XPO5 RPS14 GSTK1 RRP12 NCBP1 RARS1 RPS3 FABP5 TSN LCP1 WARS1 ATP2B1 NIPSNAP2 JUP ATP1A1 PSMC1 CTPS1 ELAVL1 RCL1 CSNK2A2 PRKAG1 DDX56 ESD SLC25A6 B2M IPO5 EEF1B2 ACTR1A GNPDA1 RPA1 STRN RPL23A GART TWF1 SCO1 NUP98 EPHX1 TJP1 PSMD2 HPRT1 GNA13 IGF2BP1 U2SURP AARS1 TNXB RAB9A EEF1E1 SCAF4 ISYNA1 HARS1 LIG3 RPS13 RALY AIMP2 DDX54 EXOSC10 ADSL PSMB1 ATP6V0D1 MTHFD1 FLNA YEATS2 ATP1B1 RSL1D1 GAPDH COA3 INTS1 NCSTN ZC3H11A SART3 FLOT2 RRAGA ARFGAP2 RPL18A NCLN FBLL1 API5 PRMT1 PRKAA1 RBMX TOX4 EMD CORO1C RPS17 BPTF EIF3B EIF3F SMCHD1 PGAM1 NCAPH NOP58 FHL1 KRT18 COPB1 CUL2 GTF2I POLE MCM5 RPL10A PRKDC MARK2 NOC3L RRP1B RPS16 PSME3IP1 SRSF3 PPM1G SLC25A1 STK26 BTF3 RPL3 TMEM205 EMC3 MTA1 TOP2A PRDX4 MYH14 COPB2 RUVBL1 POLD3 ERCC5 KHDRBS1 ZNF24 RPL26 PCM1 MDH2 CKAP2 NARS1 OAT RPL36 BCAS3 GSK3A ITPR3 RCC2 PDIA6 DHX30 SUPT5H RNASEH2B H2AZ2 FUS ALDOA UBE2N ANP32B CLUH ATP5PO ZNF518A GEMIN5 NSFL1C SMC4 DRG1 UTP4 ATAD3B EPB41L3 SUPT16H POLA1 TMPO NUP50 SHMT2 URB2 PRDX6 PSPC1 RPL31 MAD2L1 SLC25A3 TTLL12 NAE1 DDX42 NAMPT L3MBTL3 AQR PTPN1 NUP205 FARSA EIF4A3 NOC2L EBNA1BP2 ME2 CCDC22 HBB ATP6V0A1 SNRPD2 PREX1 AP3S1 EXOSC3 WDR3 TNPO3 CYB5R3 PCMT1 CAND1 SON NKRF THEM6 ASNS ELP1 OBI1 LIN54 CUL4B DVL3 RAB10 RPS29 GANAB PLD3 PFN1 PFKM TAF9B DHCR24 ACTR2 CISD1 RUVBL2 YBX1 UTP14A SLC25A24 BAZ1A TUBB FASN MBOAT7 TCERG1 PIGR PGM3 SEH1L GET4 NONO PRPF40A RPS27 NIFK CROCC ARF4 SUMO1 RPAP3 NELFA HNRNPR KNL1 DARS2 NUP93 CDK13 DDX51 NUDC RPL38 COX6C UBTF FAM3C NOL9 FLOT1 OLA1 NSUN2 NUP214 NUDT19 ERLIN2 SLC16A1 GOLPH3 ATXN2L TBL3 CEBPZ FARSB LRRC40 DKC1 USP14 HNRNPH1 EMG1 CGN PSMD4 NDUFS3 DCP1A MYBBP1A CDC37 EIF4G1 GAR1 EBP BAZ1B RAD50 TMEM63A RAF1 FAM162A ZNF384 CDK1 ACLY UQCRC2 ATP5MF ADD1 SLU7 RPLP0 MCM3 NASP S100A9 YARS1 CHORDC1 CC2D1A SMAP1 PLS3 GPATCH1 TSFM EZR PSMD3 KATNAL2 DDX39A AKAP1 AGK POLDIP3 RPL7 RPL13 EMSY PRDX1 RPL17 ZGRF1 TMEM43 VAPB PRRC2C TKT PGD COPS7A ILKAP DEK RRM2 JUN TMX1 EIF4A1 AP1M1 RPL9 TMEM33 RTN3 NMT1 RPL21 ALDH18A1 LMAN1 ECHDC1 ACACA OCIAD1 CCT7 ALDH5A1 TOP1 COPA ATAD3A RBSN PSMD6 RPS10 CCT5 SRP68 RPL22 PRMT7 SSB HLCS XIRP2 PPP1CA RCC1 CANX AGTPBP1 GOT1 RTCB TASOR PSMA7 ARPC3 CLTC SUB1 PKP1 SFXN3 TIMM44 AHNAK ATAD1 PAICS DDX18 TAGLN2 EIF3E SND1 RPL23 NDUFA9 PIAS2 BSG PHF2 CLIC1 SFXN1 H1-10 PSMB2 PA2G4 TCP1 PREB VCL EFTUD2 RHEB DYNC1H1 RAB6A KLC1 PAFAH1B3 HSP90AB1 SGPL1 HSPD1 RBM39 EXOC4 EIF3G RAB8A BCAP31 SERPINH1 CAD SUGT1 HNRNPU IRS4 HEATR1 PYGL SLC25A5 RPS18 SACM1L HNRNPUL1 RPL7A TRIM28 MKI67 SRSF6 ZNF280C DHX15 SCFD1 INTS12 PPP2R5D TOMM40 CDK2 YKT6 PUS7 ZMPSTE24 UTP18 CCNT1 CBR1 ERCC6L HTATSF1 CCT6A DDX21 HMGB1 UBE2M ATP5F1A KIAA1671 HACD3 PFAS BRI3BP RPS26 NOP14 GTF3C1 PDCD5 CSE1L CKMT1A KPNB1 NSUN4 PRPF8 RBM10 SLC3A2 TM9SF3 RPL27 FKBP4 YARS2 NDUFA6 RPS9 RPL13A CRKL PGAM5 ZNF622 PWP2 CBX1 FIGNL1 STT3A NCKAP1 HNRNPA1 SDHA RAC1 PDCD10 RPS4X LMAN2 RPL8 MCM4 HSP90AA1 SF3B3 ARL1 PC GTF2F1 H1-4 KIF23 COXFA4 PSMD8 ACO2 SLC25A11 USP39 FMR1 NIPSNAP1 KNOP1 PTBP1 BMS1 STUB1 SUMO2 TRIP12 NR3C1 SYNGAP1 PPP2R1A DDX47 EDC4 PGK1 EPS15 TALDO1 MTREX ALDH7A1 NSF SUPV3L1 GATAD2B CYFIP1 COPG2 TRMT10C RPL24 SDAD1 MCM2 WASHC5 SNRPD1 RER1 PDCD11 SLC25A15 MRE11 ATG2B PRDX2 STMN1 ECPAS CAPN2 ABCF1 PYGB GOT2 EEF2 CARS2 HNRNPA3 CISD2 SURF4 DRG2 HSPH1 TIMM23 KYAT3 FTSJ3 KRI1 RPS5 HAUS6 PSMA4 MTCH2 RPS3A ANXA2 PEBP1 TPP2 PHGDH MIF DHX9 ISOC1 POLD1 PHB1 NOP2 RAB1B VDAC2 RPL37A FTO PRAF2 MAP4 EPRS1 POLR2B YWHAH CYC1 RNF168 CACYBP PNP RAB18 ERH BOD1L1 AP1G1 LARP1 ATP5MJ NAXE AK2 NUCLEOLIN KHSRP ATP6V1C1 EIF2S3 APOO LDHA KIF5B STAT1 ATP5F1B GNPAT MGST3 TMEM97 U2AF2 WDR18 SRPRA MATR3 NAT10 DDX52 VPS51 GPKOW HLA-A RPL28 SMC3 EIF3K IBTK FDPS SAFB HNRNPA0 SLTM IMMT RBP4 EML4 ARHGDIA CAMSAP1 PFKL SNW1 FAF2 NAA15 HK1 NELFB AHSA1 EIF3C SF3A1 TPD52L2 EEF1A2 YWHAQ TXNL1 COLGALT1 SSRP1 RPS8 SEC23A LAS1L GPATCH4 DSC1 HNRNPAB PKN3 RBBP4 SEC11A RPL7L1 GLUD1 CHTOP EIF2S1 LYZ BYSL EIF3L RPS25 PARP1 WDR70 HCFC1 ADAR CFAP20 PSMA3 RAB5A ILF3 CCT8 ZC3H18 GFPT1 PSMD1 MLEC RBM4 CNOT3 TPX2 DDX10 PTCD3 SKA3 FKBP8 AIFM1 ZNF335 RBM27 PES1 BCLAF1 ATP5MG SLC1A5 LRIF1 ECH1 ZC3HAV1 RPSA SNX27 ERO1A ALDH3A2 MAVS CRNKL1 TLN1 DAD1 HUWE1 NAP1L1 PUS1 CAPZA2 PDLIM1 NUP58 CSTF2T MSH6 PRCC DCUN1D5 MCM7 IFT74 TRAP1 MAPK1 FBL TOMM20 HSPA1A ADD3 CDIPT RAB13 CHAMP1 YTHDF2 NPM1 RANGAP1 HDLBP SF3A3 CALM2 RPL12 BCCIP MMS19 EIF4A2 NNT SLC25A4 PSMD11 SF3B1 GNAI3 ADSS2 MACROH2A2 AP3M1 EIF4G2 PGRMC2 ELP3 TIMM50 PTPA PCCA TPI1 RPS19 PITPNB GLS SNU13 SNRPA1 SART1 PPIL1 UBAP2 SCAF1 YWHAZ SNRPA WDR75 EIF2B1 TFRC NCOA3 PRMT5 AGAP3 LRRC59 BCR AFDN RPL4 PTPN11 RFC4 PRKCA RBBP7 NUP107 THRAP3 STRBP XPNPEP1 FXR1 SYNCRIP SRP54 PRKAR2A WDR36 GSR SPTBN1 PSMB3 SEC61B ARL8A RPS15A IK ATP1B3 PLEKHA6 COX4I1 SCAMP1 HSPA9 AHCY PFKP PPP2CA HSPA8 KIFBP LTA4H CAP1 ZNF207 PLIN3 LDHB RDH11 H1-2 VRK1 LETM1 STX7 RACK1 HNRNPK TBC1D15 PGM1 SORD POLE3 WARS2 DDX39B NUDT21 ADH5 NPEPPS SNRPB ZMYM4 UBA1 ADNP NUP153 IPO7 CD2AP ELOB WDR43 ATIC RPN2 SULT1A1 STAU2 TCOF1 MAPRE1 ESYT1 CFAP91 UBA2 AHCTF1 CYB5B CAMK2D AAAS ANP32A ATP5F1C EIF3A SLC25A13 RPN1 SIGLEC5 YTHDF3 DNAJC11 GNA11 TUBGCP3 HNRNPD ZFR PSME3 CUL5 HDAC1 DVL1 PRDX3 RANBP2 RPL30 TAF9 IARS1 TMEM14C RRP1 VCPIP1 IPO8 SMARCA4 SET RPS23 CHD8 ZZZ3 SFPQ ILF2 TTC1 CD2BP2 HSP90B1 VDAC3 RB1 AKR1B1 HM13 MAT2A ETFB PSMC2 PSAT1 RIF1 ACTR3 DDB1 MPDU1 DDX27 MGA LRPPRC AGPAT5 CSTF3 CDCA2 CSDE1 RPL15 THOC2 STAG2 VPS35 PDIA4 OCRL CSK NUP210 RPS20 VDAC1 APRT ZFP1 PDCD6 DDX6 CHAF1A COPS3 EIF2S2 MCCC1 RPS2 MACF1 SMU1 PCF11 DPP3 PSMD7 CKAP4 RPS24 CDC27 PRPF19 FLNB SRSF11 NDUFS7 APMAP RPL6 ECI1 COIL SPTAN1 APBB1 SNRPD3 RPL14 TTF2 DNM2 HNRNPC TARDBP SF3B2 CPNE3 RBM25 ALDH2 RPL29 CCAR2 PSMA6 MYH9 RPL35A EIF4G3 ZNF536 GLO1 UROD CNOT1 PPP1CC TUFM ARPC2 PRP4K VAT1 ORC2 EXOSC9 MAP1B HELLS AP3B1 CFDP1 ST13 HSD17B12 RBM17 DNMT1 XRCC6 COG2 GNAS RBM6 PSMG1 PPFIA1 SNX9 DHX16 ARCN1 EMC1 HSPG2 DNAJB1 YTHDC2 ATP5MK ANAPC5 TIPRL RPL5 STIP1 NKTR RPF2 TMED10 SERPING1 CYCS RPL35 GTF2A1 PPIB WDHD1 SAR1A ENO1 LBR HADHA GCN1 PSMB5 YWHAE HNRNPA2B1 SEC63 PKM CDK4 VAMP7 PRPS1 CHMP4B HNRNPF ORC3 EIF5A DVL2 PALLD CHD4 RPL18 GSTO1 SUGP2 ARF5 SAFB2 PPP2R3A GPRIN1 FANCI VCP RPS6 DDX17 HNRNPL CTNNA1 PPP5C DARS1 TARS1 PSMC5 CDR2 KPRP HDAC2 RAB14 RPL34 AP3D1 DNTTIP2 RPL27A SERBP1 ATP6V1A DHX29 HAT1 TRIP13 LUC7L3
